Paper: PMC6956795
Gene lists read by software from the paper's tables and supplementary files (Rummagene). Names were converted to human gene symbols, whatever the organism studied; row order is not kept.

Column: thnov10p1016s2.xlsx-Feuil1-Colonne3
Caption: Table S1  Click here for additional data file
Genes (1270): BCL7C MRPS17 PXN DPY30 RPS21 POLR2L SEC23IP KANK2 PEF1 CAPZA1 NME7 ABLIM1 BMP2K PRDX4 LMO4 H4C1 H1-0 LAMB3 C11orf68 ACP1 PABPC1 LMO7 TUBGCP2 NUP62 HNRNPAB PPIA PFDN5 SKP1 NUP42 RPL11 DHPS MRPL43 PRAG1 LGALS8 RTCB NUP88 TOP3A RBM14 AKAP8 SYNCRIP TGFB1I1 MTG2 ISCA2 RPL13 RNH1 RPS2 FXR2 RBM45 MRPL17 MCM7 MED10 MED13 SERPINB6 ATP5F1A SNRPD1 RPRD1B TGFB2 SLC25A11 RPIA SLC25A22 LARP1 ELAVL1 LDB1 MRPL39 RPL18A HERC4 ACOT9 MRPL27 SCAF8 RPS23 MRPL57 POLR2C UBA1 IMPDH2 RUNX1 PM20D2 BRD9 STK4 HPRT1 RTCA EIF4E CNOT11 RPL22 PRPSAP2 EEF2 RPS27L LAMC2 PCBP2 SERBP1 YES1 CSRP2 PRKRA LARP4B ARID1A SEC23A MOCS2 NUDT16L1 YTHDC2 ZC3H14 EEF1B2 SFXN3 SEC23B ZCCHC8 TMPRSS15 CCAR1 RMI2 SRRT TUBA4A EIF4B MRPL30 PFN2 UBLCP1 POLR2E GIGYF1 BCAR1 PFN1 SS18 RSU1 KDM1A RPS3 PSMC6 CBLL1 RPL31 MRPL47 RPL7 GATA6 YWHAH STAU2 SRM PHB2 ATP5F1B NKRF DPF1 RPL27 SF3A3 RPS27 FTSJ1 RUNX2 SHKBP1 PTBP1 MED11 FBLIM1 SPTAN1 PGAM5 DDX17 RPL35 CSDE1 PTBP3 MED30 LDHB RPL29 MRPL37 NFAT5 MVP PUM1 RPL12 COPS8 LLPH TPM4 TJP2 MED21 SPATS2L RPL30 PAXIP1 RPA2 ARL1 TRA2A MRPL3 PLEC SDCBP CAV1 AURKB UBAP2 LGALS9 NUCLEOLIN DUT PPP2R1A TMPO SLC25A1 AP2B1 PYGB PTER MRPL19 WDR82 PGK1 CNP RPS14 EPS8L2 TANC2 DERA MRPS11 MED31 C1QBP YPEL5 PLOD2 DYNC1H1 MRPS2 FBL FN3KRP SMARCB1 TXN NSUN5 USP15 MRPL2 TRMT112 YWHAB SS18L1 ILK CHTF8 TRIM8 CHERP EIF3E PFKP ACTG1 HSD17B4 AIMP1 WWTR1 MAGOHB GART STN1 HSPA9 SFPQ NUMB PRRC2A FAM168A MYCBP RBM3 STRAP PRR3 RPL23 CARM1 ARF6 SYNPO PABPN1 SNRPG RIOX1 DHX9 KPNA4 HSP90AA1 DKC1 TSLIG3B TIMM50 SNX9 BCAR3 NCBP2 SAMD9 PARP4 GIT2 ACTR3 ACTN4 EIF3B CLP1 SUPT4H1 ABLIM3 HNRNPA2B1 EIF4G3 ARF4 PEAK1 EIF3K EIF2AK2 EIF3H C1orf35 TUBB4B XPO1 NCOR2 HNRNPM AGO3 ZIC2 KHSRP RPS13 RPAP2 RPS4X NUP98 SAFB2 CRTAP MEMO1 UQCRC2 RCC1L GMDS DPF2 MRPL53 U2AF2 SMARCE1 KRT18 HNRNPU PSMC5 CTSZ LOXL2 SERPINH1 DIDO1 LSM14A IQGAP1 WDR33 PCNA MATR3 PARP1 RMND5A CHUK PPP2R3A FBXO45 RIN1 CPSF3 RAC1 MRPL9 RNMT ZMAT5 MED8 BCL7A RPS29 NCKAP1 LIMD1 VPS29 FLNB XRCC5 TAF15 MED16 NOP10 SF1 NOTCH2 MYBBP1A TRIOBP EIF3D PPIL1 PSMF1 STK3 MRPS31 DNTTIP1 MED6 OTUD4 FXR1 FLNA OTX1 PPP1R13L CTNND1 SLC25A13 DDX6 TFAP2C IMPDH1 MCCC2 CNOT1 NOSIP MRPS33 CORO2A SH3GLB1 FUS OTUB1 IDH3B EPHA2 RPS3A SRSF1 CPNE3 TXNIP EMD POLR2G COL1A1 TNRC6A BICRA ATXN2L ANXA11 DUSP3 CLINT1 RPS15 MRPL28 DBR1 TRIM3 POLR2A MED9 IRF2BPL DDX1 SEC16A SAV1 G3BP2 SNTB2 SHROOM3 EPPK1 COPE ACTR2 SLC25A3 RAN DCPS FHL2 PCMT1 TUT4 MPG CCT7 PTPMT1 DAP3 ZNF638 NEK7 KCTD5 R3HDM1 PDLIM7 XRN2 TPP2 PAICS DCTPP1 DAZAP1 S100A6 FUBP3 BAG3 RPL26L1 FARSA TUBGCP3 AHCY VPS35 RPL36 TCF12 SCYL2 ANKHD1 YAP1 MRPS25 HNRNPL PSME1 RPL34 PRDX5 PFAS HSPG2 CCT5 RPS11 WTAP SMG7 ALYREF EWSR1 LANCL1 ARHGEF7 FAM120C HDAC1 RAC2 MRPL44 VPS37B CCT6A TAB1 FAF2 EXOSC2 SH3GL1 PSPC1 DGCR8 PATL1 GBE1 GNL3 MED27 MVB12A NOP56 HSPD1 DDX24 DLD CAD WDR26 ELP4 PDCD6 YTHDF1 SPATA2 EIF3A IMMT CDC37 MYCBP2 MRPL45 SF3B6 ITCH DECR1 MAEA GADD45GIP1 DNAJC10 PSMD5 DUSP23 EEF1D ELOC CDKN2AIP PXDN ITGB4 SYMPK FN3K KLHL29 STOML2 VIM VIRMA SLC25A5 NUP58 CLTB PICALM DUSP11 TRAPPC1 MRPL50 MRPL14 MRPS18B POLR2B MRPL32 EIF4A3 PDLIM5 BCL7B RPS12 MKRN1 RPN1 BRIX1 RBM7 SHFL RAE1 MSI2 ZC3HAV1L TXNDC5 PPP1CB CMSS1 CASP6 UFC1 LDHA CAPZB MRPL11 NUDT21 RPS20 LRRC47 MOV10 FASN VARS1 SAFB LARP1B SF3B2 RPL38 SACK1G BUB3 TRAF6 SAMHD1 LRCH3 UBE2A AAK1 SSBP1 TOX4 PKP2 AHSA1 AKR7A2 WASF2 UBXN1 TCP1 AASDHPPT SSR1 MRPS15 TFG HNRNPH2 MRPL1 NECAP2 SRSF10 RBCK1 TUFM MAMLD1 DNMBP MED28 RPL6 TRIM28 RPL4 MRPS26 SF3B4 SMARCC2 MED22 EIF4E2 KIF5B HNRNPK KCMF1 TSLIG3A PDLIM1 HSPA8 PAIP2 EIF4G1 CITED2 STAU1 ARFGAP1 YBX3 MED20 GNB1L PAIP1 ARMC8 YWHAG SNRNP35 LANCL2 CACNA1S COXFA4 RUVBL1 CGGBP1 AP2M1 YWHAQ NUP54 FOXA2 LAMA5 SUPT5H SLC25A24 CIT CNOT12 LGALS3BP GSR TARDBP TCHP CREBBP POLR2H NUDCD2 MED15 ILF3 TRIM32 AHNAK CORO1C SEC61B CS LSM12 HNRNPA3 MED14 SLTM SRSF3 UQCRC1 TNRC6B NCOR1 HNRNPUL1 NOTCH3 SF3A1 RBM27 XRCC6 RPL9 EIF3L KPNA2 CTTN MED13L SSBP4 RPS24 CEP85 TSG101 TNS1 PAN2 APOBEC3F KPNA6 ARID1B TRAPPC3 LAMC1 RMI1 RALY RTRAF ZMIZ2 IPO5 FLNC DYRK1A DNPEP CCT4 PRRC2C RBM6 SERPINB1 MRPL49 PDLIM4 CAPRIN1 CAPZA2 CDK19 EIF6 CLTA ATP5F1C FOSL1 USP7 YLPM1 PPP1R18 MED24 HELZ RARS1 RBM12B SRI MRPS27 STARD9 APOBEC3G LSM14B DDX5 RBM33 CIZ1 MAML1 PRDX6 APOBEC3C DNAJA2 FARSB WDR77 RCC2 YWHAE MIA3 MAPK14 MRPS22 OSBPL3 MED29 SAP18 POLRMT HSPA5 PSMC4 H1-10 GRSF1 XIAP LRCH1 CTSA CDK1 SEC24D PHLDA1 CEP55 RNF31 SDHA CDC42 MRPL51 RACGAP1 NIT1 HSD17B10 NUP50 PTCD3 PDHB RPS6 NUP155 HSPB1 RPL19 LGALS7 JUND CNN3 UBE2L6 MRPS34 EIF3G GFPT2 ACLY DIMT1 SNW1 ID1 TP53 ACTN1 RPL37A PTPN11 U2SURP TAB2 RANBP9 RPL8 PDCD6IP RPL36A PPP1CC PTPN9 DCAF7 MRPS23 FAM120A MRPL13 ARF5 VASP PRMT1 CNOT3 TEAD1 JUP HELZ2 TRIM11 TINAGL1 PRDX3 H3-7 RPL27A STAT3 IDH1 SNRPD3 MAT2A BAG2 RPS5 RBM8A PTPN23 SAMD4A MRPL18 ERAL1 NCOA6 CYRIB MAML2 TRIP12 EP300 SMARCC1 CPSF7 SSB SNRPA1 AP1M1 TRAPPC6B DHX30 PSMC3 PRMT3 PHLDB2 MRPL41 COL13A1 TOP3B TRIP6 ENO1 SMARCA4 PSMD2 NHP2 CMAS PPA2 TAB3 PPP2R2A MRPS6 SEC24B LPP ARL2 ALDH7A1 TBL1XR1 TMCO1 BCL9 RPL17 RIPK1 LYAR CTPS1 SEC24A MRPL10 LAMB1 CPEB4 BICRAL CYLD TBCE LRPPRC CAVIN1 UBAP2L XTBD1 EPB41L4B RBBP7 JUN G3BP1 ABI1 TRA2B CCT3 MRPS35 MTCH2 PPP1R10 MRPL15 RPRD2 ALAD LGALS3 KRT6B MRPS24 PIGN MYL6 SRSF7 DNAJA1 CIRBP CSTF2 PKP3 ATXN10 PPP1CA CSTF2T DHX36 MED18 PRDX1 SEC31A RPL24 MRPS9 HMMR DNAJB11 CAMK2G PSME2 LSM2 TLN1 HCFC1 ISG15 GMPS WDR6 RPL10A IRS1 EXOSC6 RBM15B HNRNPDL SHC1 TRIM27 ADSL ATXN2 ASL RPS28 NUDC PAN3 TUBB6 CRTC3 SNRPF ALDH1B1 ARHGEF2 TCF20 SNRPA RRP7A CRTC2 CTBP2 TGM2 ABI2 TUBB MRPL22 GIT1 DPF3 PRDX2 ELOB ASNS RACK1 TUBB3 SDHB TIPRL TROAP LMNA PTPN12 AGRN LUZP1 PRMT5 RPS8 MCRIP1 MRPS7 MCRIP2 DNAJA3 PRPSAP1 GPHN AKAP8L FMR1 PCBP1 ACYP2 ANKRD17 RPUSD4 DAB2 RBM12 HSDL2 LGALS1 ZNF207 RPL18 HP1BP3 CBX3 HSPA1A GDI2 PTK2 KIF23 EIF3F FBLL1 VPS37C DDX21 FLAD1 SNRPD2 ZFR UGP2 MRPL21 GLE1 NUP214 SEC24C RCBTB1 GRB2 PCF11 FHL3 TOMM40 RUVBL2 SPR RPL32 KIRREL1 THRAP3 TRUB2 SNRNP70 HDAC2 MPHOSPH6 CSNK2A2 GPS2 ATAD3A MRPS16 POP1 MED19 NMNAT1 MED12 NONO CSTF3 MCMBP RPS18 TSLIG2 NCOA1 AGL RLIG1 HNRNPH3 ARPC2 PAPSS2 MRPL58 MTHFD1 MED17 SCAF11 ABHD12 ANXA7 AMOTL2 TNRC6C GID8 WDR5 EPN3 TJP1 MTERF3 PUSL1 CPNE1 ZC3HAV1 PRRC2B CSTF1 MRPS21 IGF2BP2 MED23 EIF3I MAPK9 HSD17B12 IKBKG RPL28 RPL23A HDAC3 HNRNPA0 RPL5 CNN2 KHDRBS1 CAPN2 PIEZO2 CPSF2 FTH1 DCTD EVPL GFPT1 PLEKHA6 MISP RPL14 ATN1 RPL7A RAMAC VWA1 C8orf82 SNRPC TIAL1 COPS4 KPNA1 PCDH15 NUFIP2 SF3B1 SIK3 CPSF4 FIP1L1 PAGR1 RC3H2 ACTL6A DTX2 TFAP2D GMPPA PHF14 RPS25 ZMIZ1 USP54 ADAR MRPL23 RBM15 LASP1 UACA BCL9L ATAD3B DSP TPM3 NHERF2 POLR2I SMARCD3 ZCCHC3 NUP153 HNRNPH1 SF3B3 NCBP1 HSP90B1 KCTD3 QKI MPLKIP SMARCD1 CCT2 MRPL4 AIMP2 RPS15A PPHLN1 NOP58 PDCD7 AGO2 NEDD9 AAMDC PURA VPS28 NCOA2 PARP2 MYOF TNS3 DAPK3 ERH ILF2 RPL15 RPS16 TOLLIP SP1 RBMS2 PARD3 HNRNPD NCOA3 RPL35A RSL1D1 CLTC LENG8 CHN2 TMEM33 ARPC3 EIF3M PPME1 USP10 EEF1G BAG4 IFIT5 NOL6 SCYL1 SEC13 PEG10 UBASH3B PUM2 CSNK2B RBMS1 ATP5MG ITGA7 APOBEC3B GLUL GCDH SMARCD2 ALDH16A1 CNOT7 CDK8 KEAP1 DHX15 OGT PLEKHA5 UNK MGST3 NEDD8 CCT8 PALLD MOCOS GPX4 EBNA1BP2 BLVRA MIF MAPK1 SHARPIN MRPL38 PPP6R3 RAB18 PHAX PCBD1 YBX1 MED4 FARS2 SNRPE CCNC HDHD5 PDCD2L MIA2 PDIA6 RC3H1 CSRP1 SMARCA2 JCAD UQCRQ HSP90AB1 MAT2B NDE1 VCP OGFR AP2S1 RPL13A ACACA RPL3 CAPNS1 SRSF9 G6PD TRIM5 RFC5 SCLY CBFB NPM1 SRSF5 CNOT2 INPP5K RAI1 DOCK7 PDZD11 MRPL20 IGF2BP3 PKP4 MED26 KHDRBS3 CNOT9 MRPS14 MRPL52 YTHDC1 CFL1 ASH2L RHOG DPM1 GPATCH11 GTF2I PHYHD1 DDX47 HMG20A LARP4 MRPS10 MRPS5 RPL21 RBM17 VDAC2 MRPL42 ETV6 SLIRP RPS9 CPSF1 CPSF6 TAGLN2 HNRNPF GLRX MED7 SHROOM2 UPF1 YWHAZ MIDEAS AP2A1 TMEM126A TRIM21 PRPF31 FN1 SF3B5 CHD7 RNPC3 RBBP5 PLS3 FAM120B GIGYF2 R3HDM2 C8orf33 DSTN MED1 ANAPC10 TRIM25 ABRAXAS1 EIF5A NAGK TK1 ERBIN FUBP1 SH3GLB2 POLDIP2 KPNB1 MRPS18A PFDN2 MRPL24 IARS1 CSTB CUL1 KPNA3 P4HB KMT2C RPLP2 RBM4 SEH1L LARP7 AP1G2 HSPH1 GRWD1 S100A10 PABPC4 POLR2D CRKL LZTS2 GANAB GAPDH WBP2 NCOA5 TRIM33 NDUFS3 PYCR3 CSE1L NT5DC2 CAMK2D CASC3 AURKA FAM53C MAP7D1 PYGO2 MTREX TIA1 EGFR EPS15L1 SNU13 NFX1 ZNF326

Column: thnov10p1016s3.xlsx-Feuil1-Colonne1
Caption: Table S2  Click here for additional data file
Genes (95): RPS27L KIF23 ZIC2 PFN2 CDKN2AIP ACYP2 EIF4E2 ASNS PKP3 TCF12 KRT18 KPNA3 RBBP5 SRI CYTH2 CTTN IPO5 RBMS1 MOCOS SSBP1 PAIP1 DNAJC10 C1QBP NEDD4 HSPG2 PARP4 SSB TNS1 EVPL PHLDB2 MISP SCLY DSP TGFB1I1 CORO2A PEG10 PFKP ATXN10 PXN TINAGL1 CSRP1 GNB1L NUCLEOLIN PXDN PRKRA HNRNPF EPPK1 ALDH7A1 SHROOM3 PKP2 TP53 LGALS9 AURKA PDLIM5 RCBTB1 MVP RACGAP1 PEAK1 C8orf82 ZC3HAV1L PKP4 NCKAP1 TGM2 PTER TJP2 TJP1 ARHGEF7 THRAP3 LAMB3 CHN2 BAG3 IGF2BP3 PARD3 DNPEP PALLD PAXIP1 INPP5K HMG20A HNRNPA3 FARSA SERPINH1 APOBEC3F MOCS2 GFPT2 COXFA4 LANCL1 LSM14B FMR1 TPP2 HSPD1 GIT2 GIGYF2 IRS1 G6PD DNAJA1
